Paper: PMC4140822
Gene lists read by software from the paper's tables and supplementary files (Rummagene). Names were converted to human gene symbols, whatever the organism studied; row order is not kept.

Column: pone.0105681.s001.doc-0-Gene
Caption: the Human Type 2 Diabetes Mellitus (PA2) array in 293T cells overexpressing human ApoM (**Table S1**)  (DOC)  Click here for additional data file
Genes (44): AACS, ACVR1C, ACVR2B, AKT1, AKT2, AKT3, CAMK2G, CAPN10, CD38, CPE, CPLX3, CPT1A, DGAT1, DOK1, DOK2, DOK3, DOK4, DOK5, EIF2AK3, EIF4EBP2, ENPP1, ERBB3, FAM3B, FAM3D, FBP1, FKBP1B, FOXO1, FOXO4, GAB1, GCK, GHR, GHRL, GPR119, GRB14, GRB2, GSK3A, HNF1A, HNF1B, IDE, IGF1, IGF1R, IGF2, IGF2R, MTOR

Column: pone.0105681.s001.doc-0-Gene_1
Caption: the Human Type 2 Diabetes Mellitus (PA2) array in 293T cells overexpressing human ApoM (**Table S1**)  (DOC)  Click here for additional data file
Genes (44): IGFBP1, IKBKB, IL10, IL1B, IL2, IL4, ILDR2, INHBB, INS, INSR, IRS2, IRS4, JAK2, LEP, MAFA, MAPK1, MAPK10, MAPK3, MAPK8, MAPK9, NOS2, PDE3B, PDPK1, PDX1, PIK3CA, PIK3CB, PIK3R1, PRKCA, PRKCD, PSMD9, PTPN1, PTPRA, PTPRE, RELA, RPE65, SLC2A2, SLC2A4, SOCS2, TLN1, TLN2, TNF, TRH, TSC2, UCN3
